Paper: PMC8141268
Gene lists read by software from the paper's tables and supplementary files (Rummagene). Names were converted to human gene symbols, whatever the organism studied; row order is not kept.

Column: main.nxml--Unnamed_0; main.nxml--Compounds
Caption: of CYP2C9 and C14 an inhibitor of CYP1A2, CYP2C19, and CYP2C9. As shown on **Table 5**  Toxicity profiles of imidazole moleculesC1C2C3C4C5C6C7C8C9C10C11C12C13C14
Genes (9): C3 C7 C6 C9 C12orf57 C5 C4A C2 SUPT20H
